Paper: PMC13011824
Gene lists read by software from the paper's tables and supplementary files (Rummagene). Names were converted to human gene symbols, whatever the organism studied; row order is not kept.

Column: v1.xml-Table_1-Subfamily
Genes (6): FGF1 FGF19 FGF4 FGF7 FGF8 FGF9
